Paper: PMC11336116 (part 2 of 2)
Source: Rummagene, which extracts columns of genes from supplementary tables. Genes are given as human symbols even where the study used another organism, and not in the table's order.

Column: supplementary_f3_ddae087.xlsx-Oligodendrocytes-Gene_Name
Genes (1537): AAMDC, ABCA6, ABCD3, ABCE1, ABCG2, ABHD17B, ABHD2, ABHD3, ABL1, ABLIM2, ABRAXAS1, ACAD11, ACAP2, ACOX2, ACSL1, ACSL3, ACTB, ACTG1, ACTR2, ACTR3, ADAM9, ADAMTS17, ADCY5, ADCY9, ADD1, ADGRA3, ADGRB3, AFDN, AFF1, AFMID, AGAP3, AGFG1, AGL, AGO2, AHCTF1, AIF1L, AIG1, AKAP10, AKAP6, AKIRIN1, ALCAM, ALG6, AMBRA1, ANAPC1, ANAPC4, ANGPT2, ANGPTL2, ANKRD10, ANKRD12, ANKRD28, ANKRD44, ANKRD46, ANKS1A, ANLN, ANO4, ANOS1, ANTKMT, ANXA9, AP2B1, AP3B1, AP5M1, APBB2, APLF, APLP1, APOD, APOE, APOOL, APP, APPBP2, AQR, ARAP2, ARF4, ARFGEF2, ARGLU1, ARHGAP12, ARHGAP17, ARHGAP18, ARHGAP32, ARHGAP39, ARHGAP42, ARHGEF12, ARHGEF37, ARID1B, ARID5B, ARIH1, ARIH2, ARL3, ARL6IP5, ARPC5, ARPP21, ARRB1, ARSK, ASAP1, ASAP2, ASB3, ASIC2, ASPA, ASTN1, ATAD1, ATE1, ATF1, ATG10, ATG14, ATG2B, ATG3, ATG5, ATG7, ATP10B, ATP11A, ATP11C, ATP13A3, ATP2C1, ATP5F1A, ATP5F1C, ATP5IF1, ATP5PD, ATP5PF, ATP6V0A1, ATP6V0E1, ATP8A2, ATP9A, ATRNL1, ATXN2, ATXN3L, ATXN7, ATXN7L3B, AUH, AUTS2, AZI2, B3GALNT2, BAHCC1, BANP, BAZ2B, BBOF1, BBS2, BBS9, BCAT1, BCKDHB, BICC1, BICD1, BIN1, BIRC2, BIRC6, BLTP3B, BMP2K, BMPR1A, BMPR2, BORCS5, BPTF, BRAP, BRCC3, BRSK1, BRWD1, BSDC1, BTAF1, BTBD1, BTBD3, BTBD8, BZW2, C11orf58, C12orf56, C18orf32, C1GALT1, C1orf198, C2CD5, C3orf70, C6orf89, CABLES1, CACNA1D, CACUL1, CADM1, CADM2, CADPS2, CALD1, CALY, CAMKMT, CAMSAP2, CAPN7, CARF, CASK, CASQ1, CAV2, CAVIN4, CBFB, CBX3, CBX5, CCDC148, CCDC149, CCDC152, CCDC171, CCDC186, CCDC3, CCDC38, CCDC6, CCDC91, CCDC93, CCNH, CCNI, CCNI2, CCNT1, CCSER1, CCT8, CD47, CD9, CDC14B, CDC40, CDC42SE2, CDC50A, CDC5L, CDH10, CDH11, CDH18, CDH2, CDH22, CDH4, CDK12, CDK17, CDK20, CDK5RAP1, CDKL3, CDS1, CEBPZ, CELF2, CEP112, CEP170, CEP85, CEP95, CEPT1, CERS1, CFAP70, CFAP91, CFL2, CHCHD3, CHD1, CHD1L, CHD2, CHD7, CHKA, CHM, CHORDC1, CHST9, CHUK, CIBAR1, CIRBP, CIRSR, CKB, CLASP1, CLCN3, CLDN11, CLGN, CLIC2, CLIC4, CLK1, CLSTN1, CLYBL, CMTM5, CMTM7, CMTR1, CNEP1R1, CNIH4, CNKSR2, CNKSR3, CNNM2, CNOT1, CNOT4, CNOT6L, CNP, CNTN1, CNTN2, CNTRL, COG4, COG6, COL16A1, COL4A5, COL6A3, COMMD1, COP1, COPA, COPB1, COX20, COX4I1, COX8A, COXFA4, CP, CPD, CPEB3, CPM, CPNE1, CREB1, CREBBP, CREBRF, CREBZF, CRLS1, CRY2, CRYAB, CRYZ, CRYZL1, CSDE1, CSE1L, CSMD1, CSNK1G1, CSTF3, CSTPP1, CTIF, CTNNA1, CTNNA2, CTNNB1, CTTNBP2, CUL1, CUL3, CUX1, CWF19L1, CWF19L2, CYFIP1, CYFIP2, CYLD, CYP27A1, CYP39A1, CYSTM1, CYTH1, DAAM1, DAB1, DCAF5, DCBLD1, DCBLD2, DCLK2, DCP2, DCTN2, DDB2, DDHD1, DDHD2, DDR2, DDX1, DDX10, DDX39B, DDX42, DDX46, DEAF1, DENND11, DENND1A, DENND2A, DENND4C, DENND5A, DGKI, DHX15, DHX35, DHX38, DHX40, DIAPH2, DICER1, DIP2B, DIS3L2, DIXDC1, DMTF1, DNAJC10, DNAJC2, DNAJC7, DNAJC8, DNER, DNM1L, DNM3, DOCK10, DPP10, DPP6, DPP8, DPY19L1, DPY19L4, DPYD, DRC8, DSEL, DTWD2, DUSP22, DYNC1H1, DYNC1I1, DYNLRB1, DYNLT2, DYRK1A, DYSF, E2F5, ECPAS, ECT2L, EDEM3, EDF1, EEA1, EED, EEF1AKMT2, EEF2K, EEIG1, EFHD1, EFL1, EGLN1, EHBP1, EHMT1, EIF1B, EIF2A, EIF3M, EIF4G2, EIF5B, ELAPOR2, ELAVL3, ELF1, ELK3, ELL2, ELOVL5, ELOVL6, EML5, EMP2, EMSY, ENPP6, ENSA, EP300, EPB41L4A, EPB41L5, EPGN, EPHB1, EPM2AIP1, EPS15, EPS15L1, ERBB4, ERC1, ERI3, ERMN, ERMP1, ERO1B, ERP44, ESCO1, ETAA1, ETV1, EVI2A, EVI5, EWSR1, EXOC1, EXOC2, EXOC6, EXOSC9, EXT1, EXT2, EXTL3, EYA2, EYA3, EZH1, FAF2, FAH, FAIM, FAM13B, FAM149B1, FAM168A, FAM185A, FAM193A, FAM193B, FAM204A, FAM241A, FAM53B, FANCC, FANCL, FAU, FBN1, FBXL12, FBXL13, FBXL20, FBXO11, FBXO32, FBXO33, FBXO36, FBXO42, FCHO1, FCHSD2, FERMT2, FEZ1, FGF13, FGF14, FGF2, FGGY, FIGN, FILIP1L, FIS1, FKBP9, FLNB, FMC1-LUC7L2, FMNL2, FNDC3B, FNIP1, FOCAD, FOXN3, FOXO1, FOXO3, FRA10AC1, FRMD4B, FRMD5, FRYL, FSTL4, FTCDNL1, FTH1, FUT8, FXYD6, FYTTD1, G2E3, GAB1, GAB2, GABARAP, GABARAPL1, GABARAPL2, GABBR1, GANC, GARRE1, GARS1, GAS7, GATM, GDI2, GDPD1, GFOD1, GGCX, GHR, GIGYF2, GLCCI1, GLG1, GLIS1, GLTP, GLUD1, GLUL, GLYR1, GNA13, GNAI1, GNAI3, GNAO1, GOLGA7, GPD2, GPR137C, GPR149, GPR155, GPR161, GPRC5B, GPSM2, GRB2, GRIA2, GRID2, GRIK3, GRK5, GRM3, GRPEL2, GSG1L, GSK3B, GSPT1, GTF2A1, GUCY1B1, GUF1, H2AZ2, H3-3A, HACD2, HACL1, HAPLN2, HDAC4, HDAC8, HEATR5A, HEATR6, HECW2, HELZ, HEPACAM2, HERC3, HERC4, HGSNAT, HHIP, HID1, HIP1, HIP1R, HIPK2, HIPK3, HLF, HMGCLL1, HMGN3, HMGXB3, HNRNPA1, HNRNPA2B1, HNRNPA3, HNRNPDL, HNRNPK, HNRNPLL, HNRNPU, HPS3, HPX, HSD11B1, HSD17B7, HSF2, HSF5, HSP90AA1, HSPA4, HSPA4L, HSPA8, HSPA9, HTR2B, HTT, HVCN1, HYCC1, IARS2, IDH3A, IFT25, IFT74, IFT80, IGSF8, IKBKB, IL1RAPL1, IL1RAPL2, IL6ST, ILKAP, IMMP1L, IMMP2L, INSR, INTS12, INTS8, INTS9, INTU, IPO11, IPO13, IPO7, IPO8, IPO9, IRS1, IRS2, ITCH, ITGA2, ITGAV, ITGB3BP, ITPR2, ITPRID2, JAK2, JAKMIP3, JMY, KANSL1L, KAT7, KATNA1, KATNAL1, KAZN, KBTBD3, KCNA1, KCND2, KCNQ3, KCTD3, KDM1B, KDM3A, KDM6A, KEAP1, KHDRBS1, KIAA0319L, KIAA0825, KIAA1328, KIF2A, KIF6, KLC1, KLF12, KLF13, KLF9, KLHDC1, KLHDC2, KLHL13, KLHL2, KLHL24, KLHL32, KLHL5, KLHL7, KMT5B, KPNA1, KPNA3, KPNA4, KPNA6, KSR1, KTN1, KYAT3, L3HYPDH, LAMC1, LARGE1, LARP6, LCMT1, LCOR, LCORL, LEO1, LEPROT, LGI3, LGR4, LHFPL3, LIN52, LIN54, LITAF, LMBR1, LMBRD1, LMBRD2, LMCD1, LMTK1, LNPK, LPAR1, LPGAT1, LPP, LRBA, LRIF1, LRIG2, LRRC1, LRRC36, LRRC7, LRRC8D, LRRTM3, LSAMP, LSM14A, LUC7L, LUC7L3, LYPLAL1, LYRM2, MAG, MAGI2, MAGI3, MAGT1, MAML1, MAML3, MAN1A2, MAN2A1, MAP1A, MAP2, MAP3K20, MAP3K4, MAP4K3, MAP4K5, MAP7, MAPK10, MAPKBP1, MAPT, MARCHF8, MASP2, MAST3, MAT2A, MAX, MB21D2, MBD2, MBD5, MBIP, MBTD1, MBTPS1, MCM3AP, MDGA2, MDH1, MDM4, MED13, MED13L, MED6, MEF2A, MEGF10, MEGF9, METTL15, METTL16, METTL21A, MFF, MGA, MGAT5, MGST3, MICAL3, MICALL1, MICU1, MICU3, MIF, MINDY2, MIPEP, MLLT6, MMADHC, MMP16, MOB3B, MOBP, MOCS2, MOG, MORC4, MORF4L1, MPC2, MPHOSPH8, MPP3, MRE11, MRPL22, MRPL39, MRPL47, MRPS6, MRS2, MSH3, MSH6, MSL2, MSMO1, MT-ATP6, MT-ND1, MT-ND2, MT-ND3, MT-ND4, MT-ND5, MT3, MTBP, MTCL3, MTDH, MTF2, MTFR1, MTHFD1, MTMR3, MTPN, MTSS1, MTX2, MUSK, MVB12B, MXI1, MYEF2, MYH14, MYH6, MYL6, MYO18A, MYO1B, MYO1D, MYO1E, MYO5A, MYO9B, N4BP1, N4BP2L1, NAA20, NAA25, NBR1, NCAM1, NCAPD2, NCKAP1, NCR3, NDE1, NDEL1, NDFIP1, NDRG3, NDUFA13, NDUFAF5, NDUFB9, NDUFS4, NDUFV2, NEGR1, NEK1, NELFA, NEMF, NEO1, NF1, NFASC, NFE2L2, NFE2L3, NFYC, NHLRC2, NIN, NMD3, NME7, NOD1, NOL10, NOL4, NOVA1, NPAS3, NPTN, NR2C2, NR3C2, NR4A2, NR6A1, NRF1, NRG1, NRG3, NRGN, NRIP1, NRSN1, NRXN2, NRXN3, NSG2, NT5C3A, NUAK1, NUBPL, NUDT3, NUDT6, NUDT9, NUP58, NUP88, NUP98, OARD1, OGA, OGT, OMG, OPALIN, OPCML, OPHN1, ORC4, OSBPL10, OSBPL1A, OSBPL6, OTUD6B, OXR1, PACRG, PACS1, PADI2, PAEP, PALS1, PAM, PAN3, PANK2, PARD3, PARK7, PARL, PBLD, PCBD2, PCBP2, PCDH17, PCDH9, PCF11, PCGF5, PCMT1, PCMTD1, PCSK1N, PCSK6, PCYOX1, PCYT1B, PDE4DIP, PDE5A, PDE7A, PDHX, PDK4, PDPK1, PDS5A, PDZD8, PEAK1, PEX1, PEX14, PEX5L, PEX7, PFDN1, PHACTR4, PHF2, PHF21A, PHF21B, PHLPP1, PHTF2, PHYHIPL, PIAS2, PIBF1, PICALM, PIGB, PIGU, PIGV, PIGX, PIK3C2A, PIK3C2B, PIK3CA, PIK3R4, PIP4K2A, PIP5K1B, PISD, PJA2, PKD1L3, PKD2L2, PLA2G12A, PLA2R1, PLAAT3, PLAT, PLCB1, PLCG2, PLCXD2, PLCXD3, PLEKHA5, PLEKHH1, PLEKHM2, PLEKHM3, PLP1, PLPP1, PLPP2, PLPPR1, PMS1, PNISR, PNKD, PNN, PNPT1, POLR1C, POLR2B, POLR3F, POT1, POU2F1, PPA1, PPFIBP2, PPIB, PPIL4, PPM1E, PPM1L, PPP1R14A, PPP1R16B, PPP2R2A, PPP2R2C, PPP2R3A, PPP2R3C, PPP3CA, PPP3CB, PREX2, PRKAA1, PRKCB, PRKCE, PRKCQ, PRKG1, PRKN, PRLR, PRMT3, PRMT9, PRP4K, PRPF39, PRPSAP2, PRR29, PRRC2B, PRTFDC1, PRTG, PSAP, PSD3, PSIP1, PSMB2, PSMC6, PSTPIP2, PTBP2, PTEN, PTGDS, PTK7, PTMA, PTMS, PTP4A2, PTPDC1, PTPN13, PTPN21, PTPN4, PTPRA, PTPRD, PTPRM, PUM2, PURA, PWWP3A, PXK, PYROXD1, QRICH1, RAB21, RAB3B, RAD23B, RAD51B, RAI14, RALGDS, RALGPS2, RALY, RAMP1, RAP1B, RAP1GDS1, RAPGEF6, RAPH1, RARS2, RASA2, RASGRF2, RASGRP1, RASGRP3, RASSF8, RBFOX1, RBKS, RBL2, RBM23, RBM27, RBM3, RBM39, RBM4, RBMX, RBX1, RC3H1, RCAN2, RCBTB1, RCOR3, RDX, RECQL, RELCH, REPS1, RETREG1, RFX3, RGS3, RHBDD1, RHBDD3, RHEB, RHOB, RIC3, RIC8B, RILPL2, RIN2, RLF, RNASEH2B, RNASEK, RNF11, RNF115, RNF157, RNF169, RNF185, RNF216, RNF220, RNF38, RNF7, ROBO2, ROCK1, ROCK2, RORA, RPL10, RPL10A, RPL11, RPL14, RPL18, RPL19, RPL22, RPL26, RPL27A, RPL28, RPL29, RPL31, RPL32, RPL36AL, RPL37, RPL37A, RPL8, RPL9, RPLP1, RPRD2, RPS11, RPS12, RPS20, RPS21, RPS23, RPS27A, RPS5, RPS6KA2, RPS6KA5, RPS6KB1, RPS6KC1, RPS8, RPS9, RPSA, RSF1, RSPRY1, RSRC2, RTKN, RTN1, RTN4IP1, RUBCN, RUBCNL, RUFY3, RUNX1T1, RUNX2, RYBP, S100A1, SAMD12, SAMD13, SAMD4A, SAMSN1, SAMTOR, SARNP, SASH1, SATB1, SBNO1, SCAF11, SCAMP1, SCAP, SCD5, SCG2, SCG5, SEC14L1, SEC14L5, SEC23A, SEC23IP, SEC24B, SEC31A, SEC62, SEMA3E, SENP5, SENP6, SEPTIN10, SEPTIN7, SERAC1, SERGEF, SESN3, SESTD1, SF1, SFMBT1, SGIP1, SGK1, SGK3, SGMS1, SGPP1, SH3GL3, SH3PXD2A, SH3RF2, SH3TC2, SH3YL1, SHROOM4, SHTN1, SIK2, SIK3, SIL1, SIPA1L2, SIRT1, SKIC3, SLAIN1, SLAIN2, SLC11A2, SLC12A2, SLC13A3, SLC15A4, SLC16A4, SLC22A16, SLC22A3, SLC22A5, SLC23A2, SLC24A2, SLC24A5, SLC25A27, SLC25A3, SLC25A30, SLC25A37, SLC25A4, SLC26A7, SLC27A1, SLC27A6, SLC2A12, SLC35A3, SLC38A1, SLC39A10, SLC39A11, SLC41A2, SLC44A1, SLC4A8, SLC5A11, SLC71A2, SLC8A3, SLC9A9, SLCO1A2, SLCO3A1, SLF2, SLIRP, SLIT2, SLMAP, SMARCA1, SMARCA2, SMARCA4, SMARCA5, SMARCAD1, SMARCC1, SMARCD1, SMC3, SMC4, SMURF2, SNAP91, SNAPC3, SNCA, SNF8, SNRNP70, SNW1, SNX1, SNX14, SNX27, SNX4, SON, SORBS1, SORBS2, SORL1, SORT1, SOS2, SOX2, SOX5, SPAG16, SPARCL1, SPART, SPATA7, SPATA9, SPATS2L, SPCS2, SPDYA, SPOCK1, SPPL2A, SPPL3, SPRTN, SPSB3, SPTLC1, SRCIN1, SRGAP3, SRPK1, SRRM1, SRSF2, SSBP2, SSBP3, SSH2, SST, ST18, ST6GALNAC3, ST7, ST8SIA5, STAG2, STAM, STARD13, STARD7, STAT3, STK10, STK24, STK3, STK31, STK39, STMN1, STMN4, STRN3, STT3B, STX16, STX17, STX2, STXBP5, STXBP5L, SUCLG1, SUGCT, SUMF1, SUMO1, SUN2, SYNCRIP, SYNE1, SYPL1, SYT11, TAC1, TADA2A, TAF15, TAF2, TAF3, TAF8, TAGLN3, TANC1, TANC2, TARBP1, TARS3, TBC1D10B, TBC1D19, TBC1D23, TBC1D32, TBC1D4, TBCCD1, TBL1XR1, TCAF1, TCF12, TCF20, TCF4, TCF7L2, TECPR2, TENM4, TENT4B, TERF2, TESK2, TEX10, TEX11, TF, TFEB, TFG, THADA, THOC7, THRA, THSD7A, TIA1, TIAL1, TJP2, TLE1, TLE4, TLK1, TLK2, TM7SF3, TM9SF2, TM9SF3, TM9SF4, TMBIM4, TMC7, TMCC2, TMCO4, TMEFF2, TMEM106B, TMEM108, TMEM117, TMEM132B, TMEM144, TMEM161B, TMEM167A, TMEM175, TMEM196, TMEM26, TMEM41B, TMEM62, TMEM63A, TMOD1, TMOD2, TMTC2, TMTC4, TMX4, TNFRSF21, TNIK, TNPO3, TNRC18, TNS1, TOM1L2, TOMM7, TOMM70, TOP6BL, TOX2, TP53, TPCN1, TRA2B, TRABD2B, TRAPPC8, TRIM2, TRIM37, TRIP12, TRIP4, TRIQK, TRIT1, TRPC1, TRPM3, TRRAP, TSC2, TSG101, TSGA10, TSHZ1, TSLIG1, TSPAN15, TSTD2, TTBK2, TTC1, TTC28, TTC3, TTL, TTLL5, TTLL7, TUBA1A, TUBB4A, TUBGCP5, TVP23B, TXN, TXNDC11, TXNIP, UACA, UBA1, UBA52, UBC, UBE2F, UBE2Q2, UBE2R2, UBE3C, UBL5, UBLCP1, UBQLN1, UBR1, UBR2, UCHL5, UFL1, UFSP2, UGGT1, UHRF2, UNC13C, UNC5B, UPP2, UQCRH, URGCP, URI1, USO1, USP24, USP33, USP40, USP47, USP49, USP8, USP9X, UST, UTRN, UVRAG, VEPH1, VEZF1, VIPR2, VPS26C, VPS35L, VPS41, VPS45, VRK1, VRK3, VTI1A, WASF1, WASHC4, WASL, WBP4, WDPCP, WDR17, WDR20, WDR27, WDR47, WDR59, WDR64, WDR7, WDR72, WDR82, WDSUB1, WNK1, WTAP, WWC2, WWOX, XKR6, XPO1, XPO6, XRCC4, XRCC5, XTBD1, YAF2, YEATS2, YIPF4, YME1L1, YTHDC2, ZBTB1, ZBTB11, ZBTB25, ZC3H13, ZC3H7A, ZCCHC7, ZDHHC9, ZFAND3, ZFAND5, ZFPM2, ZFR, ZFYVE1, ZKSCAN1, ZMYM2, ZMYM6, ZNF148, ZNF182, ZNF235, ZNF24, ZNF280D, ZNF354C, ZNF451, ZNF512, ZNF521, ZNF536, ZNF609, ZNF618, ZNF654, ZNF704, ZNF76, ZNRF2, ZNRF3, ZRANB1, ZSWIM5

Column: supplementary_f3_ddae087.xlsx-OPC-Gene_Name
Genes (645): ABAT, ABCA9, ABCB1, ABCG2, ABLIM1, ACAD11, ACOX2, ACSL3, ADAM12, ADAMTS19, ADAR, ADARB2, ADCY2, ADGRB3, ADGRL3, AEBP2, AFF2, AGPAT4, AKAP6, AKAP8L, ALCAM, ALG6, AMBRA1, AMFR, ANAPC4, ANGPT2, ANKRD10, ANKRD12, ANKRD17, ANKRD28, ANKRD44, ANKRD54, ANO5, ANO6, ANOS1, AOPEP, APOD, APOE, APOOL, APP, ARAP2, ARGLU1, ARHGAP31, ARHGAP42, ARHGEF26, ARHGEF28, ARID1B, ARID4A, ARIH1, ARPP21, ASCC3, ASIC2, ASTN2, ATE1, ATG13, ATOSA, ATP10B, ATP1A1, ATXN7L3B, BBS4, BBX, BCAN, BCAR3, BICC1, BMPR2, BPTF, BRINP3, BTAF1, BTBD3, C11orf58, C18orf32, C1orf21, C5orf63, CA1, CA10, CACNA2D1, CADM2, CAP2, CAPN7, CASD1, CASK, CASQ1, CCAR1, CCDC152, CCDC186, CCDC38, CCDC88A, CD9, CDC50A, CDH10, CDH13, CDH18, CDH2, CDH20, CDKN1C, CDS1, CEP170, CEP95, CERS6, CHCHD3, CHST11, CLCN3, CLK1, CNOT2, CNTRL, COL9A1, CPEB3, CPEB4, CPT1C, CPT2, CREB1, CREB5, CREBBP, CRTC3, CRYZL1, CSGALNACT1, CSMD1, CSMD3, CTDSP2, CTNNA1, CTNNA3, CWF19L2, CXXC4, CYFIP2, CYLD, CYP39A1, CYTH1, DCBLD1, DCC, DCLK2, DCP2, DCUN1D1, DCUN1D5, DCX, DDB2, DENND2B, DGKD, DGKI, DISP1, DLG1, DLGAP1, DLGAP2, DMTF1, DNAJC6, DOCK3, DOCK9, DOK5, DPH7, DPYSL2, DSCAM, DTNA, DYNC1LI1, ECH1, ECPAS, EFCAB6, EHD3, EIF2A, ELOVL2, ELP1, EML5, EPB41L4A, EPB41L5, EPHA4, EPS15L1, ERBB4, ERMP1, EYA2, FAH, FAM107B, FAM120A, FAM13A, FAM13B, FAM149B1, FAM180A, FAM184A, FAXC, FBXL13, FBXO3, FBXO38, FBXO44, FBXO7, FCHSD2, FGF14, FILIP1L, FKBP5, FREM2, FRMD4B, FRYL, FSTL4, FTH1, G2E3, GABRB1, GABRB2, GALNT10, GALNT7, GATM, GFOD1, GGCX, GHR, GIGYF2, GLCCI1, GNAL, GPC6, GPLD1, GPM6B, GPR161, GPR180, GPSM2, GRB2, GRIA2, GRIA4, GRIK1, GRIK2, GRIK4, GRPEL2, GUCY1A2, GUF1, H2AZ2, HEATR5A, HECTD4, HGSNAT, HIPK2, HLTF, HMCN1, HNRNPA2B1, HNRNPA3, HNRNPD, HNRNPDL, HNRNPU, HPX, HSD11B1, HSPA5, HTR4, IFI6, IGF1R, IGF2BP3, IL17RD, IL1RAPL1, ILKAP, INPP5F, INTS4, ITCH, ITPRID2, ITSN2, JAKMIP2, JAM2, JKAMP, KANSL1L, KAT6B, KAZN, KCNB2, KCND2, KCNIP3, KCNIP4, KCNN2, KCNQ3, KCTD16, KDM5B, KDM6A, KHDRBS2, KIDINS220, KIF13A, KIF2A, KIFAP3, KIFC3, KLF12, KLHL13, KLHL5, KMT2C, KTN1, LAMA2, LAMA4, LAMP2, LCOR, LCORL, LEO1, LGI1, LIFR, LIMCH1, LMF1, LMO3, LPAR1, LPP, LRCH2, LRP1, LRP12, LRRC7, LRRTM2, LSAMP, LTBP1, LUC7L, LUC7L3, LUZP2, MAML2, MAP2, MAP3K1, MAP3K4, MAPK10, MAPRE2, MAPT, MARCKS, MASP2, MAT2A, MAX, MB21D2, MBD5, MBNL1, MBTPS1, MCC, MCM3AP, MDGA2, MEGF11, MEIS2, MICU1, MLLT3, MMP16, MOG, MORF4L1, MPPED2, MRPL19, MRTFB, MSI2, MT-ATP6, MT-ND1, MT-ND2, MT-ND3, MT-ND4, MTARC1, MTCL1, MTCL3, MTF2, MTREX, MTSS1, MYOM2, MYT1, NAA25, NAALADL2, NAV3, NBEA, NCALD, NCAM1, NCAM2, NDFIP1, NDUFB9, NDUFS1, NEGR1, NEO1, NETO2, NFASC, NFE2L2, NISCH, NKAIN2, NKAIN3, NKD1, NLGN1, NMD3, NME9, NOL4, NOVA1, NR3C1, NRXN1, NSD1, NSUN2, NT5DC3, NTRK3, NUDT3, NUDT9, NXPH1, OCIAD1, OGA, OGT, OPALIN, OPCML, OSBPL10, OSBPL1A, OXR1, PALS2, PBX1, PCDH15, PCDH19, PCDH7, PCDH9, PCNX1, PDE4D, PDE5A, PDE7B, PDS5A, PEAK1, PELI2, PHACTR1, PHF21A, PHF3, PICALM, PIEZO2, PIGB, PIP4K2A, PIP5K1A, PITPNC1, PKD1L3, PKD2, PKD2L2, PKP4, PLCB1, PLCG2, PLEKHM3, PLP1, PLPP4, PLPPR1, PLS1, POFUT3, POU2F1, PPP2R2B, PPP2R2C, PPP2R3A, PPP4R3B, PPWD1, PREX2, PRKAR1A, PRKCA, PRKG2, PRP4K, PRPF39, PRPF40A, PRPSAP2, PRRC2C, PRSS48, PSD2, PSIP1, PTCH1, PTGDS, PTMA, PTPN12, PTPN14, PTPRE, PTPRG, PTPRK, PTPRS, PTPRT, PUM1, PUM2, RAB3B, RAB3C, RANBP17, RAP1A, RAPH1, RASGRP1, RBFOX2, RBM39, RBMX, REPS1, RFC1, RFTN1, RGSL1, RHBDD3, RIC1, RIMBP2, RIN2, RNF115, RNF130, RNF180, ROBO1, RORA, RPL10A, RPL19, RPL27A, RPL3, RPL31, RPL32, RPL35, RPL37, RPL37A, RPL8, RPLP1, RPRD1B, RPS19, RPS27A, RPS8, RSF1, RSRC2, RUFY3, RUNX1T1, SAFB, SAMSN1, SCFD2, SCN3A, SDHAF3, SEC14L1, SEC62, SECISBP2L, SEMA3D, SEMA5A, SEMA5B, SENP5, SENP6, SEPTIN7, SERINC5, SERPINE2, SETD5, SF3B1, SFMBT2, SH3BP4, SH3RF1, SH3YL1, SHISA9, SHPRH, SKA2, SLC16A4, SLC22A23, SLC24A2, SLC24A5, SLC25A36, SLC44A5, SLC4A4, SLCO3A1, SLIRP, SLTM, SMAD2, SMARCC1, SMG1, SMOC1, SNF8, SNRNP70, SNTG1, SNX1, SNX14, SNX2, SNX25, SNX29, SON, SORBS2, SORL1, SOX4, SOX5, SOX6, SPCS2, SPCS3, SPIRE1, SPP1, SREK1, SRGAP3, SRRM2, SRSF4, SSH2, ST3GAL3, ST8SIA1, STAU1, STK10, STK32A, STMP1, STRBP, STT3B, STXBP5, SUN2, SYCP3, SYNCRIP, SYT11, SYTL2, TAF15, TAFA5, TANC2, TBCD, TCF4, TENM3, TENT4A, TET1, TEX10, TEX2, TF, TGFA, THOC7, THSD7A, TIA1, TIAM1, TIAM2, TMC7, TMCC3, TMEM132B, TMEM135, TMEM163, TMEM196, TMEM59, TMPRSS11D, TMX4, TNKS, TNKS2, TNPO1, TOMM6, TOX, TOX3, TPT1, TRAF3IP3, TRAK1, TRIB2, TRIM2, TRIM33, TRPC1, TSC22D2, TSPAN15, TTC14, TTC21B, TTC3, TTLL7, TULP4, TXN, UBE2H, UBE2K, UBE4B, UBQLN1, UBR1, UBR5, UBXN7, UGGT2, UPF3A, UPP2, URGCP, USP28, USP31, USP47, USP8, UST, UXS1, VPS41, VWA8, WASHC4, WDR13, WDR17, WDR41, WDR44, WNK1, XYLT1, YEATS2, YLPM1, YWHAE, ZBTB16, ZC3H11A, ZC4H2, ZEB1, ZEB2, ZFPM2, ZFYVE16, ZFYVE9, ZNF235, ZNF609, ZNF654, ZNRF3

Column: supplementary_f3_ddae087.xlsx-PV_Th_Interneurons-Gene_Name
Genes (26): COL13A1, DPP7, EPB41L4A, GP1BB, KAZN, KCNIP1, KLF12, LRRC4, MARCKS, MIF, MT-ND1, MT-ND2, MT-ND3, NEBL, NRTN, NRXN3, NTNG2, NXPH1, PARD3, PDE4B, ROBO1, TCF4, VAV3, XKR6, ZEB1, ZNF580

Column: supplementary_f7_ddae087.xlsx-Cell-Cell_communications-ligand
Genes (84): ANGPT2, ANGPTL1, BAG6, BMP2, BMP6, BMP7, BTC, CADM1, CADM3, CCK, CDH2, CDH4, CDH5, CLDN11, CNTN1, CNTN2, COL4A1, COL4A2, COL4A6, COL6A3, COL6A6, EFNA5, EFNB2, EPGN, FGF10, FGF2, FGF7, FGF9, GAS6, IGF1, INHBA, JAG1, JAM2, JAM3, LAMA2, LAMA4, LAMB1, LAMB3, LAMC1, LRRC4B, LRRC4C, MPZL1, NAMPT, NCAM1, NECTIN1, NECTIN3, NEGR1, NFASC, NPY, NRG1, NRG2, NRG3, NRG4, NRXN1, NRXN2, NRXN3, PDGFA, PDGFC, PECAM1, PENK, PSAP, PTN, PTPRM, RELN, SEMA3D, SEMA3E, SEMA5A, SEMA5B, SEMA6A, SEMA7A, SPP1, TAC1, TGFA, THBS3, TNC, TNN, TNR, VEGFB, VEGFC, VSIR, WNT2, WNT5A, WNT7A, WNT9A

Column: supplementary_f7_ddae087.xlsx-Cell-Cell_communications-receptor
Genes (66): ALK, CADM1, CADM3, CCKBR, CD36, CD47, CDH2, CDH4, CDH5, CLDN11, CNTN2, EGFR, EPHA3, EPHA4, EPHA5, EPHA7, EPHB1, EPHB2, ERBB3, ERBB4, FGFR1, FGFR2, FLT1, FZD3, FZD5, GPR37, GPR83, IGF1R, IGSF11, INSR, JAM2, JAM3, KDR, MERTK, MPZL1, NCAM1, NCAM2, NCR3, NECTIN1, NECTIN3, NEGR1, NLGN1, NOTCH2, NPY1R, NRCAM, NTNG1, OPRD1, OPRK1, OPRM1, PDGFRA, PECAM1, PLXNA2, PLXNA3, PLXNA4, PLXNC1, PLXND1, PTPRF, PTPRM, PTPRZ1, SDC3, SV2A, SV2B, SV2C, TACR1, TEK, TYRO3
